Paper: PMC12287739
Source: Rummagene, which extracts columns of genes from supplementary tables. Genes are given as human symbols even where the study used another organism, and not in the table's order.

Column: fvets-12-1629162.nxml-Table_7-Description
Genes (9): JAK2, PIK3R3, CNTFR, JAK1, IL6ST, CLCF1, LIF, JAK3, CNTF
